Gene lists read by software from the paper's tables and supplementary files (Rummagene). Names were converted to human gene symbols, whatever the organism studied; row order is not kept.

Genes (71): TG CFH CHI3L1 TRPM7 NOS3 LRP8 PRNP TERT ITGB3 IRS2 HNF1A KRT75 GABRD DNASE1 AKAP10 TGFB1 CALCR DRD3 STOX1 NLRP1 MTHFD1 F7 SLC30A8 COL11A1 TYR NLRP12 ENPP1 CILP CTLA4 PPARA AGT FRZB FFAR4 LIG4 NPSR1 NOD2 TLR1 CHRNA5 PLA2G7 PON1 TRAF3IP2 IRF5 AURKA A2M SUMO4 VEGFA APOA5 CASP12 ARMS2 FGA HABP2 IL13 PCSK1 CCR5 GNRH1 F13B GHRL TLR5 IRS1 KCNJ11 PTPN1 OAS1 MC1R IL10RB HFE HNMT FAAH TOR1A XRCC3 SIAE ATG16L1
Column: sj-docx-1-bbi-10.1177_11779322211055285.docx-0-Genes
Caption: sj-docx-1-bbi-10.1177_11779322211055285 – Supplemental material for Genetic Variants Assessing Crohn’s Disease Pattern in Pediatric Inflammatory Bowel Disease Patients by a Clinical Exome Survey  Click here for additional data file

Genes (25): NOD2 MBL2 CYP21A2 IRGM FGFR4 PTPRJ PRB3 GHRL CST3 ABCC6 KLKB1 SOD3 PRODH SEC23B IL4R SERPINA1 C1GALT1C1 SERPINA7 GBA1 STOX1 ETHE1 SAA1 RNASEH2B PQBP1 PKD1
Column: sj-docx-1-bbi-10.1177_11779322211055285.docx-1-Gene

Paper: PMC8728778
